Paper: PMC10643606 (part 1 of 2)
Source: Rummagene, which extracts columns of genes from supplementary tables. Genes are given as human symbols even where the study used another organism, and not in the table's order.

Column: 41467_2023_43134_MOESM9_ESM.xlsx-Supplementary_Data_Table8-Gene; 41467_2023_43134_MOESM20_ESM.xlsx-Figure_3-Unnamed_1; 41467_2023_43134_MOESM20_ESM.xlsx-Figure_3-Unnamed_6; 41467_2023_43134_MOESM20_ESM.xlsx-Figure_3-Unnamed_11; 41467_2023_43134_MOESM20_ESM.xlsx-Figure_3-Unnamed_26; and 34 more
Caption: Supplementary Data 8
Genes (651): EDNRA, DRD4, ALK, CPS1, BCL2L1, MCL1, KCNB2, PDGFRB, HCN4, THRB, ADH1C, C5AR1, KCNQ4, NDUFA12, BDKRB1, PAK4, CHRNG, NDUFS5, ADRB3, CACNA1C, FGFR4, FRK, SCNN1B, AKT3, TACR1, GABRG2, GPD2, PTGIR, GSK3B, CHRNE, TACR3, NDUFS3, CNR1, TH, CDK16, CDK6, JAK1, PIK3R2, TLR9, EPHB2, TUBB2A, KCNA5, CCR5, NPC1L1, CDK11B, KCNH8, NDUFAF4, TLR7, FFAR1, HDAC11, PRKACB, YES1, GRM2, GABRA5, RXRB, HTR3E, PDE8B, PTGER3, HTR1D, PLG, MAPK11, NDUFA6, HTR2C, CACNA1B, NDUFC2, KCNA2, ABCC8, PDE8A, MYC, AURKA, ABAT, HTR2A, SV2A, CHRNA7, PGR, KCNH5, RARB, KCNA1, ALDH2, KCNQ5, ACHE, MAPK9, CCR2, GABBR1, NDUFB6, CHRM2, CYP3A5, SRD5A3, MAOB, NDUFA10, ADH1B, PPARA, REN, GRIK4, KCNH2, NDUFA3, KCNH4, RAF1, MT-ND2, TEK, DDR2, EPHA8, SLC5A2, MT-ND5, PIM3, FYN, HDAC4, TUBB4B, FGFR2, GABRA3, ESR2, VKORC1, HRH3, NDUFB5, CA13, KCNN4, CYP19A1, ADRA1A, PDE7B, SCN2A, NR3C1, MAP2K1, SRC, GABRB2, DPEP1, PRKCZ, SYK, KCNK2, ITGB3, RXRG, HDAC5, PTGS1, ATP4A, CYP3A43, LYN, HDAC3, GRIN2B, COMT, KCND3, PDE9A, AURKC, BRAF, PTGER1, MST1R, MDM2, TRPV4, GABRA2, ADRA2A, MT-ND6, NR3C2, AR, PDE3A, PIK3CD, CHRNA4, PTGDR2, OPRM1, TYMP, TXNRD1, ITK, KCNA10, MAPK8, SLC22A8, KAT6A, KCNK3, MMP7, DNMT3A, KCNJ2, POLE, SCN5A, PDGFRA, SRD5A2, PIK3CA, NDUFS6, PDE6C, RYR1, RYR3, ALDH5A1, DRD2, MAP3K10, HDAC2, EPHA2, CALCRL, CCR9, IKBKB, FGFR3, CDK14, KCNK10, SMO, CDK20, ADORA3, HTR3B, SGK1, MTNR1A, GUCY1B1, PTK6, RET, NTRK1, CDK5, AXL, GRIA2, NDUFA13, PRKCQ, SLC6A3, HTR4, GABRB1, ABL1, GART, KCNQ1, PTGER4, ROCK1, CACNA1D, KCNG2, KCNV1, CA7, NDUFA8, HMGCR, ADRA1D, RORC, MME, PDE6B, FGR, AVPR2, SCN1A, HCRTR1, SIGMAR1, BHMT, KCNA4, HDAC1, GRM3, CACNA1S, NDUFA9, HTR1B, TPO, PDE4D, ESR1, GRIA3, DRD3, ADORA2B, FLT3, HSD3B2, GABRA1, SCN11A, ATR, MAP2K2, CHRM3, IMPA1, MT-ND4, RXRA, MC4R, IGF1R, ACVRL1, CACNA1G, NDUFB1, PDE2A, MTOR, KAT6B, CYP11B1, GRIK1, PDE3B, NDUFB8, PLK4, BHMT2, HDAC6, PPARG, NDUFB3, PAH, CACNA1H, FASN, NDUFA7, HPD, KCNB1, PRKD3, SCNN1A, BRD3, NDUFA2, F2R, HDAC7, CDK17, NDUFB2, CASR, P2RY12, NR1H4, AKT2, KCNH1, BDKRB2, MAP3K12, SLC18A2, PTGFR, GLRA1, CHRNA1, CA4, EP300, PLAT, PDE6A, ADA, CDC7, RPS6KB1, MAPKAPK5, GRIN1, FGFR1, AVPR1B, ADORA1, ATP1A1, GSK3A, CDK15, PIM1, ARAF, MAPK3, NDUFB9, SCN3A, NDUFB10, ADRA1B, ADRB2, PRKCI, SCN8A, DHFR, CXCR1, EPHA10, CHRNB2, CNR2, KCNC1, CA2, ANO1, GNRHR, SCN10A, HTR6, SRMS, PDE1B, CSF1R, HTR3D, CA12, TRPV1, MT-ND3, CCKBR, CDK18, ATP1A2, RPS6KB2, HRH4, KCNQ2, TRPM8, LIPF, SLC6A4, NTRK3, MAPK1, S1PR4, NDUFAF1, ADORA2A, GRIN3B, PDE7A, P2RX7, TUBB3, ROCK2, KCNA7, MT-ND1, TOP2B, CYP3A7, GRIK5, MAP3K5, HDAC9, DRD1, CHEK1, NDUFA11, JAK3, CXCR4, S1PR1, KCNC4, IDH2, CHRNB4, PDE6G, PARP1, MAPKAPK2, GABRG3, LCK, TOP1, PTGS2, EPHB4, TYR, TUBB1, GABRB3, NDUFS2, KCNH3, SCN9A, CDK12, CA5A, SCNN1G, HTR1F, PARP2, CHRND, PRKCH, ALOX5, RARA, EDNRB, MAP3K11, GSR, DIO1, NDUFA1, PRKDC, HTR2B, PIK3CB, EPHA5, SLC6A1, CHRFAM7A, MTTP, VDR, ERBB4, KCNC3, ODC1, CFTR, TYMS, HRH1, NDUFB4, UGCG, MMP8, KAT2A, KCNF1, CRHR1, EPHB1, ABCA1, KCNJ11, EPHA4, GAA, CLCN2, PDE1A, TACR2, EGFR, DNMT1, NDUFS4, MPL, EPHA7, GRIA4, CDK7, NDUFB7, HCK, EZH2, PDE6D, TUBB4A, PDE10A, NDUFS1, KCNG4, PPARD, P2RX3, KCNS1, BLK, S1PR3, KIT, PTGDR, TUBB8, S1PR5, DPP4, KCNV2, SLC29A1, NDUFV1, PIK3CG, PDE4B, F2, GRIA1, COXFA4L2, MAP3K1, AKT1, PRKCA, EPHA3, KCNH6, HDAC10, SLC22A12, KCNK9, SLC12A1, NDUFV2, KCNA3, SLC12A3, CHRM4, CDK3, DHODH, CACNA1F, KCNC2, EPHA1, PRKD1, PDE1C, NDUFAF3, DRD5, PNLIP, PDE4A, MAP3K9, SLC6A2, PRKCD, KCNJ8, POLA1, NDUFC1, OPRL1, MYCN, CRBN, CDK4, PRKACG, BTK, AMY2A, GGCX, MMP1, TRPA1, KCNK18, COXFA4, CDK8, EPHB6, SLC22A11, MAPK14, KCNQ3, CDK10, CHRNA3, CHRM5, IMPDH2, TYK2, CXCR2, CYP3A4, BCL2, HRH2, MGAM, CDK13, GRIK3, SCN4A, ATM, NR1H3, KCNG3, TRPV3, CA6, CSNK2A1, AVPR1A, MAPK10, GCGR, IMPDH1, PTK2, CACNA1I, ABCC9, CCR1, WEE1, NDUFA5, GRM5, SRD5A1, GRIN2A, EPHB3, TTK, OPRK1, KCNS2, CA5B, CA1, CA9, ADRA2C, ERBB2, FKBP1A, MEN1, NDUFV3, NDUFB11, PDE6H, NDUFS8, PIK3R1, KCND2, GRIK2, CHRNB1, HCRTR2, NPY5R, ADRA2B, OPRD1, F10, CDK9, TUBB2B, CYSLTR1, CHEK2, HTR7, FLT4, MET, HTR3A, KCNS3, MAOA, SLC22A6, KEAP1, POLD1, MT-ND4L, PRKCB, AGTR1, ADH1A, IDH1, CYP11A1, KCNG1, FLT1, GRIN2D, HTR1A, PLK1, EPHA6, PIK3R5, PIM2, PTGER2, FAAH, RARG, HTR3C, NR1H2, GABRA4, PSMB5, KDR, CHRM1, DOT1L, PPAT, PRKCG, AURKB, GRIN3A, NDUFAB1, BRD2, ACE, ATP1A4, SRPK1, PRKACA, DDC, JAK2, FDPS, KCNA6, MMP13, PIK3R3, CYP17A1, INSR, CA14, ATP1A3, NDUFS7, SCN7A, NDUFAF2, NTRK2, PARP3, CDK2, GABRG1, BRD4, GRIN2C, TOP2A, CDK1, TOP1MT, BCR, GABRA6, KCNH7, PRKCE, XDH, ADRB1, PDE4C, S1PR2, CACNA2D1, RRM1, KCNMA1, TUBB6, CA3, THRA, PDE5A, MTNR1B, CDK19, TUBB, ERBB3, RRM2, HDAC8, KCND1

Column: 41467_2023_43134_MOESM20_ESM.xlsx-Figure_1-Unnamed_1; 41467_2023_43134_MOESM20_ESM.xlsx-SF_2-Unnamed_1
Caption: Source Data
Genes (655): HTR3C, GRIK1, KCNH1, HRH3, SRD5A3, TXNRD1, KCND2, GPD2, HTR6, DRD2, PIK3CA, CHRNA4, KCNN4, CDK20, MAPK9, IMPDH2, GABRG1, CCR5, ANO1, TYK2, CDK8, CYP3A7, KCNC1, MTOR, PTGER1, GABRA4, HRH2, HCRTR1, EPHA2, FASN, RARA, PARP3, CYP17A1, OPRM1, SIGMAR1, PARP1, KCNA2, CASR, FAAH, NDUFAB1, NTRK1, PDE10A, CA14, TYMP, PDE6G, GRIA2, MAPKAPK2, KCNQ2, CACNA1G, RRM2, IKBKB, CACNA1D, PRKCB, KAT6B, SLC29A1, KCND3, MMP13, TUBB1, ITGB3, NDUFB4, CHRNG, SLC22A11, KCNB1, PTGDR2, RARB, PDE6D, HTR2A, CA13, CDK15, KCNJ8, CCR9, PTGS2, PIK3CB, BLK, RET, DDR2, NDUFB3, PIK3R3, YES1, CDK4, PTGER2, EZH2, CYP3A7-CYP3A51P, PDE3B, PDE6C, PDE6H, ABCA1, PTK6, KIT, MT-ND3, CRBN, RXRG, CA9, FDPS, CHRNE, CDK16, P2RX3, KCNK18, ADRA2C, KCNH2, PRKD1, PDE7B, CDK9, NDUFB11, THRB, NDUFS6, KCNS1, SGK1, GRIN2C, DPP4, CSF1R, GUCY1B1, TPO, CLCN2, AVPR2, GABRA5, DRD1, HTR3B, MAPK1, KCNS3, KCNH6, IDH1, NR1H3, KCNA10, MT-ND1, S1PR1, CHRNB4, KCNH8, HTR2C, EPHB4, NDUFA12, NDUFB9, KCNQ4, DDC, MST1R, EGFR, PDGFRA, GSK3B, GLRA1, MAP2K2, MT-ND5, HCK, TUBB2A, COXFA4L2, TRPM8, BRD4, FGFR2, S1PR2, NDUFS5, CXCR1, EP300, CNR2, HTR1F, HMGCR, RAF1, FLT4, EPHA8, TUBB, CHRND, KCNC3, FRK, PRKCE, BHMT2, GCGR, ATP1A4, OPRK1, GRIK3, ADH1C, NDUFC1, KCNG2, TUBB2B, NDUFB8, NDUFAF3, NDUFAF1, SRC, CHRNA1, SRD5A1, KCNA4, PDE3A, SCN1A, NDUFV3, AKT1, ADH1B, ITK, AR, SLC6A1, HRH1, CDK14, CDK5, AKT3, PRKCG, SRD5A2, GNRHR, HTR3A, CA3, CDK7, SCN11A, GABBR1, CACNA1F, ESR2, GRIK5, ADORA3, KCNF1, DHFR, ATM, FGR, AURKC, BCL2L1, EPHB3, POLA1, ADRA2A, MTNR1B, KCNMA1, MAP2K1, TUBB8, CA5A, NDUFB1, KCNS2, ADRB3, GRIA3, KCNH4, EPHA5, NPC1L1, HRH4, FGFR3, TOP2A, RPS6KB2, NTRK3, TUBB4B, TUBB3, NDUFA10, SCN4A, TEK, ABCC8, TRPA1, PLK1, PTGER3, SCN7A, DNMT1, CA5B, PPAT, MT-ND2, CHRNB1, IMPDH1, HDAC11, NDUFAF4, CCR1, CHRM3, DOT1L, CA4, AURKA, MAP3K1, HSD3B2, KCNA5, THRA, HTR7, HTR2B, ERBB2, CDC7, BRAF, EDNRA, MMP8, CYP11A1, ATR, RYR1, MAP3K11, CYP19A1, WEE1, CDK19, SCN5A, GABRB1, EPHA1, PIK3R1, HDAC4, DRD3, PTGDR, CXCR4, MT-ND6, PDE8A, FFAR1, HDAC8, PPARD, KCNQ5, JAK1, GSR, NDUFA3, EPHA3, MGAM, EPHA4, PSMB5, KCNA3, GRM2, JAK3, ACE, IDH2, SRPK1, ALDH2, CYSLTR1, CDK6, KAT2A, GSK3A, GAA, ACVRL1, KCNA1, ABCC9, MMP7, NR3C2, LCK, ROCK1, DIO1, F2R, SLC22A8, CHRNA3, ATP1A3, ABAT, SV2A, CALCRL, CA6, NR1H4, CDK11B, PTGER4, MTNR1A, GABRG3, CDK2, ADRA2B, MAPK11, PRKCZ, POLD1, PLK4, GRIN1, KCNQ3, SCN9A, PDE4A, NDUFB10, MAOB, PRKCD, HCN4, CACNA1H, PDE9A, CPS1, GRIN2B, ACHE, BCL2, CDK18, OPRD1, SCNN1A, KCND1, ATP1A2, MAPK14, PDE2A, PDE1B, MME, PDE1A, HDAC1, SCN2A, CA12, F10, PRKCI, HTR3E, INSR, IGF1R, NDUFV1, PRKCH, ARAF, KCNH3, AVPR1B, HDAC5, NDUFS8, KCNJ11, NDUFA13, KCNB2, LIPF, HTR1B, GRIN3B, CACNA1I, MET, HPD, GABRB2, PDE4B, CHRM4, KCNK9, MDM2, JAK2, MAPK8, CCR2, PRKACA, CNR1, CACNA1C, PDE4C, PDGFRB, ROCK2, NDUFB6, CACNA1S, EPHA10, NDUFA5, PRKCA, RRM1, EPHB2, NDUFA8, TLR7, CXCR2, ADRB1, CDK1, KCNA6, PRKD3, PDE8B, BTK, CHRNB2, NPY5R, ADRA1D, BRD2, MAPKAPK5, CFTR, SLC5A2, ABL1, ERBB4, DRD5, KCNV1, NDUFS4, CA2, TRPV4, TACR3, NDUFA1, FGFR4, PDE6A, PIK3CG, TACR2, NDUFA7, HDAC9, ADORA2B, ADORA1, RPS6KB1, MAP3K10, PIM3, MAPK10, CA1, NDUFA2, NDUFA9, KCNJ2, SLC22A12, ODC1, EPHA6, MT-ND4L, SCNN1B, MEN1, ALOX5, IMPA1, GABRG2, MT-ND4, VDR, PIK3R5, CDK3, SMO, SLC12A1, NDUFAF2, CHRFAM7A, F2, PRKACB, ADH1A, RHD, BHMT, GRIK4, GABRA3, HDAC6, KCNH5, CDK10, GRIN2A, NDUFS2, GRIK2, SLC6A4, FLT3, NDUFB2, GABRA1, RYR3, COXFA4, PDPK1, P2RX7, RARG, BDKRB2, DRD4, RORC, MYC, FKBP1A, SCN3A, PDE5A, OPRL1, TRPV1, KCNH7, PPARA, GART, TTK, GRIN2D, KCNG1, CYP3A4, RXRB, TYMS, CDK12, GGCX, EDNRB, TOP1, EPHA7, ID1, NDUFS1, PDE7A, HDAC7, CHRNA7, PRKDC, NDUFB7, FGFR1, NDUFB5, TACR1, KCNC2, C5AR1, HTR1A, PLAT, SCN10A, ADRB2, ATP4A, PIM2, DPEP1, ERBB3, CDK13, BRD3, FYN, KCNQ1, RXRA, NDUFV2, DHODH, PRKACG, CHEK2, SLC12A3, KCNK3, AGTR1, HDAC2, HTR3D, MTTP, S1PR5, HTR4, MAP3K9, NDUFA6, ALDH5A1, NTRK2, CHEK1, KCNG3, GABRA6, EPHB1, CA7, CHRM2, PRKCQ, P2RY12, AMY2A, PTGIR, CACNA1B, BCR, KCNG4, NR1H2, PAH, KCNK2, PDE6B, PIK3R2, VKORC1, MPL, ADRA1B, GRM5, GRIN3A, S1PR3, TRPV3, LYN, SRMS, CACNA2D1, TYR, CDK17, GRIA1, MC4R, ALK, SLC22A6, TUBB6, NR3C1, REN, HTR1D, ADRA1A, NDUFS7, PIK3CD, CSNK2A1, PIM1, COMT, HCRTR2, TLR9, SCNN1G, HDAC10, GRIA4, PTK2, PNLIP, SYK, XDH, NDUFA11, KEAP1, PGR, PDE4D, PAK4, ADA, SCN8A, GABRB3, MMP1, S1PR4, CRHR1, CYP11B1, KCNV2, GRM3, AKT2, UGCG, NDUFS3, MYCN, KCNC4, SLC18A2, PARP2, MAP3K12, CHRM5, AXL, DNMT3A, PTGS1, BDKRB1, MCL1, KCNA7, FLT1, NDUFC2, CYP3A5, MAPK3, PLG, ADORA2A, MAOA, CHRM1, TUBB4A, POLE, HDAC3, GABRA2, KDR, AURKB, PPARG, SLC6A3, TOP2B, AVPR1A, EPHB6, TOP1MT, ATP1A1, TH, KCNK10, SLC6A2, CCKBR, PTGFR, CYP3A43, ESR1, MAP3K5, KAT6A, PDE1C

Column: 41467_2023_43134_MOESM20_ESM.xlsx-Figure_1-Unnamed_7; 41467_2023_43134_MOESM20_ESM.xlsx-Figure_1-Unnamed_10; 41467_2023_43134_MOESM20_ESM.xlsx-Figure_1-Unnamed_13; 41467_2023_43134_MOESM20_ESM.xlsx-Figure_2-Unnamed_1
Caption: Source Data
Genes (654): RXRG, KCNB2, TYK2, KCNS2, EPHA3, KCNQ2, HTR2B, KCNA4, PDE3B, KCNJ11, MAP3K11, KAT6A, GRIK2, ADRA1D, CXCR1, CA6, CRHR1, RXRB, HTR1B, CDK18, CHRNA3, KCNG3, ADRA2B, GABRG3, TUBB6, NDUFB5, KCNN4, MTNR1A, KCNC2, CNR1, AURKC, CYP11A1, GSK3B, HPD, EDNRB, FLT1, PLK1, RPS6KB1, KCNC4, BDKRB2, CALCRL, CHRM1, PIK3CG, OPRD1, NDUFA5, PDE4D, GRIA1, DIO1, ABCA1, TRPV1, GLRA1, CYP17A1, KCNJ2, PRKCE, RARB, HTR3B, KCND1, NDUFS4, SGK1, ABCC9, PPARD, HTR1F, YES1, PARP1, NDUFB6, ERBB2, TOP2B, LCK, AMY2A, IKBKB, KCNK3, MT-ND1, MMP13, NR1H2, TYMS, MT-ND4L, F2R, PDE6A, ITK, CACNA1I, LYN, BDKRB1, PRKD1, EGFR, GRIN2A, MAP3K10, HCK, NDUFA10, CDK9, MC4R, GABRG2, BRAF, THRB, GPD2, NDUFB2, PRKACA, HDAC10, NR1H4, ADH1C, SCNN1A, NPC1L1, MGAM, SRD5A1, CHRM3, TACR3, RPS6KB2, DHODH, EPHB3, ALDH5A1, NDUFA6, CLCN2, CHRM5, MT-ND6, GSR, KEAP1, GNRHR, KCND2, CDK5, ADRA2A, KCNH6, RYR3, TOP2A, SLC22A12, NDUFS8, KCNC1, HTR3A, SCNN1B, S1PR3, RAF1, CDK17, ABAT, AURKB, JAK1, EPHA8, CDK6, WEE1, COXFA4L2, NDUFAF2, GABRA6, CHRND, ADRA2C, FASN, PRKCH, ABCC8, NDUFV1, FLT3, BCL2, PIK3CA, TRPV3, HTR2A, CYP3A4, GRIN2B, CA3, ROCK2, ATP1A3, ADA, NDUFA3, SCN9A, CACNA1H, PDE4B, P2RX3, ADORA2A, CDK1, IDH2, DRD3, SCN2A, NR3C1, AR, TRPV4, MAPKAPK5, RET, PTGS2, SCN7A, PLG, OPRM1, MYCN, P2RX7, TPO, ADRA1B, BCR, PDPK1, VDR, DDC, PDGFRA, PIK3R3, HDAC6, PTGFR, TUBB, KCNJ8, ADORA1, KCNQ5, DRD5, PRKCG, MT-ND4, EDNRA, CCR9, GRIN2C, PGR, KCND3, CYP3A43, PRKD3, EPHA10, AVPR2, BRD2, ATR, ESR2, NTRK3, AGTR1, DNMT3A, HTR3E, CYP11B1, HDAC11, EP300, UGCG, CRBN, KCNK18, PTK6, SCN1A, CYP19A1, RRM1, CDK11B, SLC12A1, GCGR, SCN3A, PTGIR, KDR, CYSLTR1, PRKCB, POLA1, REN, CHRNB1, MAPK3, PDE1A, FYN, GABRA1, GABRB3, NDUFA2, CCR5, SIGMAR1, SRD5A2, CDK19, TRPA1, EPHA2, DPP4, CDK4, CHRFAM7A, KCNH1, MAP3K12, AVPR1B, GRIN3B, ABL1, MMP1, GABBR1, INSR, FGFR4, ITGB3, F10, SRC, PLK4, NDUFB10, PRKCZ, PTGER1, PTGER2, KCNH8, GRM5, NDUFS6, SLC18A2, BRD3, RRM2, SRD5A3, PDE6C, MET, NDUFAF4, HTR3C, HRH3, MAPK14, HDAC9, ADRB3, FFAR1, PPARA, CACNA1C, TLR7, NDUFB7, C5AR1, S1PR1, KCNK2, FKBP1A, CCR1, PDE1C, DRD1, CYP3A7, OPRL1, CYP3A5, TH, CSNK2A1, HTR1A, NR1H3, MT-ND3, AKT3, NDUFV3, GRM2, PARP3, KIT, CNR2, PRKDC, PTK2, HCRTR1, KCNS3, MST1R, GRIN1, DOT1L, PDE6G, JAK3, PRKACG, MAP3K1, GRIK4, BRD4, ACE, GABRB1, NDUFA8, BCL2L1, KCNH5, MAPK8, ADH1B, HDAC2, SLC6A3, TACR2, NPY5R, TUBB4B, MAPK11, PAH, EPHA5, KCNG2, ADRA1A, EPHB2, HDAC5, ADORA2B, EPHA4, MTNR1B, CDK15, HTR2C, KCNC3, AURKA, SCN10A, PRKCI, CACNA1B, CHRNG, TEK, PDE9A, SLC6A1, BLK, NDUFS1, KCNB1, PDE4A, PPAT, GGCX, CDK3, GABRB2, FGFR2, MAP2K2, CPS1, BHMT2, CCR2, KCNK9, KCNA5, SRMS, TUBB3, JAK2, NDUFB8, MAOA, PDE6B, HTR6, CHRNA7, HDAC3, NDUFV2, CDK2, PARP2, NR3C2, NDUFA13, PDE2A, RYR1, FGFR3, HCRTR2, PDE6H, NTRK1, PDE5A, KCNV1, IGF1R, SLC5A2, TOP1, KCNK10, TUBB1, CHRM4, S1PR4, GRIN3A, KCNQ4, ACHE, TYMP, F2, ATP4A, CACNA1G, CDK13, ALOX5, NDUFB9, SLC22A6, ADORA3, XDH, GSK3A, PNLIP, RARA, HDAC4, TRPM8, GRIK1, NDUFB1, EPHB6, SV2A, CHRM2, CHRNE, OPRK1, SLC6A4, PRKCQ, GABRG1, MAPK1, EPHA7, IMPA1, FGR, MME, PDE8B, PDGFRB, NDUFB3, P2RY12, AXL, PIK3R5, CA1, S1PR5, MMP8, BTK, KCNA3, VKORC1, KCNG4, FLT4, PDE7B, NDUFS5, PIK3R2, HDAC7, NDUFA11, KCNV2, CA13, CASR, MCL1, SCN8A, PIK3CB, MTOR, SCN11A, SYK, SLC12A3, CFTR, NDUFAB1, THRA, ALDH2, MAOB, GART, ALK, ERBB4, EZH2, GABRA5, ESR1, CACNA1D, PDE3A, GRM3, PSMB5, PIK3CD, TXNRD1, CXCR4, ADRB1, GRIN2D, AKT2, HTR7, GAA, KCNA7, HRH1, DRD2, NTRK2, CACNA1F, DPEP1, MAPKAPK2, CSF1R, NDUFC1, HTR4, MT-ND5, ANO1, GUCY1B1, PLAT, PDE4C, MAP2K1, CA5A, MPL, S1PR2, NDUFS2, TUBB2B, SRPK1, PDE6D, HRH4, MT-ND2, PRKACB, CHRNA1, PTGER4, KAT2A, ACVRL1, CA12, ERBB3, PDE1B, NDUFA1, GRIA3, MMP7, NDUFAF3, CDK10, CA2, KCNQ3, MAPK9, PRKCA, CDK7, TLR9, KCNS1, CA7, KCNH3, NDUFS3, CA5B, SLC6A2, MAPK10, PIM3, POLD1, KCNH2, ATP1A1, DHFR, GRIK5, CACNA1S, CXCR2, NDUFA7, PIK3R1, TUBB8, GABRA4, HDAC8, DNMT1, TACR1, GRIK3, NDUFA9, SLC22A8, CA4, PAK4, TOP1MT, CCKBR, KCNH4, RARG, SCN5A, NDUFC2, GRIA2, CACNA2D1, KCNA1, MAP3K5, BHMT, NDUFB4, TTK, CA14, CHEK2, NDUFS7, PRKCD, EPHB4, COMT, PDE8A, HMGCR, SCN4A, HTR3D, CYP3A7-CYP3A51P, ARAF, IMPDH1, ATM, POLE, PIM2, PDE10A, KCNMA1, LIPF, HRH2, PTGER3, AKT1, SLC29A1, COXFA4, CDK12, ID1, KCNA2, CHRNB2, GRIA4, CHEK1, CDC7, EPHA6, MYC, MDM2, CDK14, HSD3B2, ROCK1, KCNG1, IMPDH2, ODC1, SLC22A11, PTGDR2, CDK20, ADRB2, HTR1D, PTGDR, DDR2, ATP1A2, KCNF1, TYR, EPHB1, HDAC1, CHRNB4, KAT6B, KCNH7, TUBB2A, ADH1A, CDK16, CA9, HCN4, GABRA3, KCNA6, PDE7A, SMO, RORC, FRK, MTTP, NDUFA12, PTGS1, CDK8, NDUFAF1, IDH1, FDPS, MEN1, TUBB4A, AVPR1A, KCNA10, KCNQ1, FAAH, FGFR1, PPARG, SCNN1G, CHRNA4, PIM1, ATP1A4, GABRA2, EPHA1, DRD4, MAP3K9, RXRA, NDUFB11

Column: 41467_2023_43134_MOESM20_ESM.xlsx-Figure_3-Unnamed_16; 41467_2023_43134_MOESM20_ESM.xlsx-Figure_3-Unnamed_21
Caption: Source Data
Genes (652): MGAM, ROCK2, MTNR1A, PPAT, PPARA, HRH1, ADA, PARP1, PIK3R3, NDUFAF2, SMO, YES1, PRKCB, GSK3B, PAK4, RXRA, SLC6A1, CDK7, ATP1A3, KCNQ5, PLK4, PDE8A, HTR1A, MAP3K9, TLR7, CHRNB4, SCN10A, DRD5, MAP3K1, CDK13, PPARG, KEAP1, EDNRB, CA1, GABRG1, CHEK2, RARG, NDUFA9, NDUFS5, ESR1, TUBB6, SLC5A2, SCN5A, GABBR1, TUBB3, FLT3, CA2, NDUFA1, NDUFS4, CYP11B1, AURKA, PIK3CD, EPHA5, KCNG4, GABRG3, PRKCQ, BRD4, KCNS2, KCNA4, TRPV4, ATP4A, MAPK9, HDAC5, ACE, MT-ND4, TUBB, ADRA1D, PTGS1, MC4R, SLC29A1, DRD3, PRKCG, KCNQ1, KCNH8, AXL, RARB, BRAF, ALDH2, MT-ND6, NDUFB3, MTOR, SLC6A2, KCNH1, CRBN, ADRB1, KCND1, FLT1, PRKCH, KCNK10, NDUFS7, SCN8A, GLRA1, EPHA8, PNLIP, CACNA1G, DRD4, IGF1R, SRC, CDK4, NDUFAF1, BCL2, ESR2, KCNK3, NDUFB1, HDAC4, CHRNA3, IDH2, CA3, KCNK18, MAPK14, FRK, ADORA2B, NDUFB11, PDE6G, CACNA1B, GCGR, OPRL1, NDUFA7, SLC22A6, KCNF1, ERBB3, MAP3K5, NDUFS3, PRKACA, HTR3E, TYMS, CHRNB1, PIM1, CACNA1D, HTR7, P2RX3, PRKDC, KCNC4, SCN9A, PDE9A, SCN11A, DOT1L, AGTR1, HTR1B, PDE1B, CDK19, F2R, PDE6C, DNMT3A, KCNA7, SIGMAR1, MAP3K11, S1PR4, EPHA10, TOP2A, CHRM4, VDR, CA12, ABAT, KCNQ2, SLC22A12, AR, SCN2A, CHRNA1, KCNJ2, PLAT, GRM5, NDUFB5, NDUFC1, PLG, NDUFA10, KCNH7, DDC, MDM2, CRHR1, NDUFA6, HTR6, MYCN, NPC1L1, HTR4, CACNA1I, CDC7, HRH4, CASR, HPD, NDUFV3, MAP3K10, ABCA1, ACVRL1, RRM2, RPS6KB2, CCR1, CA14, KCNS3, CNR2, CDK11B, CACNA1S, AKT1, JAK2, NDUFAB1, MT-ND2, KCNC2, ODC1, COXFA4L2, GRIK3, NDUFS8, NDUFS6, EZH2, GRIK1, CYP19A1, HSD3B2, PTK6, EPHA4, HDAC11, RXRB, EP300, TH, ATP1A2, PGR, KCNA1, NDUFB6, INSR, KCNJ11, CHRM3, TRPA1, PRKCI, PPARD, HTR3B, ADRA2A, NDUFA3, GABRA3, PDE4A, KCNC3, KCND2, GABRB3, TTK, TOP2B, DPP4, PIK3CG, NTRK3, DDR2, PARP2, BTK, MAPK1, SCNN1B, PDE5A, KIT, PIM2, NDUFAF4, PDE6D, SRMS, HCRTR1, HDAC7, TPO, LIPF, CA7, PDE4B, KCNB2, FGR, GRIK5, ATM, KCNG3, HCN4, F2, ADRA1B, KCNV2, PRKD3, ADRB2, SLC22A11, CSNK2A1, FDPS, AURKB, EPHA3, NDUFA11, ADRB3, RARA, GABRA2, CCR2, CXCR2, CHRND, SLC22A8, LCK, MAP3K12, AKT3, IMPDH1, PDE6A, PDE3A, CDK15, KCNQ3, IKBKB, CDK9, KDR, MST1R, GRIN1, ATR, BCR, SLC6A3, PAH, TUBB4B, PTGDR, FGFR4, FGFR1, MTTP, MAOA, NDUFB9, CDK16, PIK3CB, GRIN3B, ADORA1, SLC12A1, NDUFA13, ADRA2B, GNRHR, PRKACB, GRM2, ADRA2C, GRIK2, KCNA5, CYP17A1, SYK, CHRM5, KCND3, HTR1F, RET, HCRTR2, CHRNA4, CA13, PTGER2, NR1H3, MMP13, ERBB2, ABCC9, ADH1C, TYK2, CPS1, CACNA1F, GABRA6, PTK2, BRD3, HDAC6, HDAC10, ADORA2A, CDK18, NR1H4, NDUFA5, TOP1, CDK1, CCR9, NDUFAF3, PLK1, VKORC1, SCN7A, SLC18A2, BLK, PTGER1, GABRA4, POLE, TYMP, IMPDH2, KCNC1, PTGS2, CDK17, FFAR1, MMP7, FYN, TACR1, GGCX, EPHB4, DHFR, KCNMA1, PRKACG, ATP1A4, EPHB2, KCNH5, PIK3CA, EPHB1, THRA, CA5A, CXCR4, ITGB3, PRKD1, HRH3, HTR3D, TLR9, CALCRL, CDK10, PDE3B, PIK3R5, PIM3, P2RX7, SCN4A, ADH1A, CCKBR, HDAC8, NTRK2, GRIA1, PDE2A, RYR1, RXRG, SCNN1G, KCNS1, CHRFAM7A, FKBP1A, NDUFC2, EPHB6, GAA, PARP3, CYP3A5, EPHB3, TRPM8, PDE1C, FGFR3, TUBB2B, PTGER3, CDK20, HDAC1, CNR1, TOP1MT, CYP11A1, HDAC2, AVPR1A, MAPK3, ABCC8, KAT2A, MAPKAPK5, ROCK1, BRD2, KCNJ8, DHODH, MT-ND1, CDK12, SRPK1, HTR2C, HTR2A, PRKCD, FAAH, AMY2A, ARAF, CDK6, P2RY12, TXNRD1, KCNA2, PDE4D, BDKRB1, F10, AVPR1B, TRPV3, NTRK1, ERBB4, PRKCZ, PDE6B, NDUFB10, CACNA1C, PDE6H, CA6, ABL1, CHRNB2, DRD1, NDUFB2, TUBB1, GRIN3A, HRH2, GPD2, ADORA3, EPHA1, GABRB2, IMPA1, MAP2K1, POLA1, NDUFV1, HTR3C, RORC, GART, PDE4C, FLT4, GRIA4, HCK, TEK, KCNA3, GRIA3, KCNQ4, PDE7A, BCL2L1, CHRNE, NDUFA12, HDAC9, DPEP1, UGCG, GRIN2B, IDH1, TACR3, MT-ND4L, MEN1, SCN1A, GUCY1B1, RYR3, NDUFA8, KCNA6, ALDH5A1, MTNR1B, PDGFRA, OPRM1, ITK, NDUFB4, NR1H2, KAT6B, AVPR2, GRIN2A, HMGCR, KCNA10, PRKCA, NR3C1, KCNH4, CDK14, OPRD1, MPL, KCNH2, HTR3A, NDUFS2, SCN3A, GRM3, TUBB2A, PSMB5, CYP3A7, XDH, REN, DNMT1, CSF1R, CDK3, CYP3A43, EPHA7, S1PR3, PTGDR2, CYSLTR1, HDAC3, LYN, CHRM2, KAT6A, RPS6KB1, GABRB1, KCNB1, KCNG2, BHMT, KCNN4, CHRNA7, SCNN1A, PRB1, HTR1D, FASN, CHEK1, KCNK9, MT-ND3, MAPKAPK2, EDNRA, MAPK10, CLCN2, EPHA6, C5AR1, SGK1, RAF1, ANO1, JAK1, MCL1, S1PR1, GRIK4, CDK2, AKT2, GRIN2C, PTGER4, NR3C2, PIK3R1, ACHE, FGFR2, SLC12A3, MYC, CA5B, NDUFA2, SRD5A3, CDK5, WEE1, PRKCE, CCR5, KCNG1, CFTR, SRD5A2, MAOB, TUBB4A, S1PR5, CYP3A4, KCNH3, CDK8, PDE8B, GRIA2, HTR2B, MAPK8, SV2A, PDE7B, NDUFV2, GSK3A, S1PR2, JAK3, MAP2K2, GABRG2, NDUFS1, CACNA1H, KCNH6, POLD1, CXCR1, ALK, ATP1A1, SRD5A1, KCNK2, TRPV1, MME, PDE1A, EGFR, ALOX5, PDE10A, MAPK11, PTGIR, EPHA2, MMP8, BDKRB2, KCNV1, CA9, TYR, DRD2, GRIN2D, CACNA2D1, CA4, COXFA4, AURKC, OPRK1, RRM1, NDUFB8, DIO1, PDGFRB, TACR2, GABRA1, CHRNG, BHMT2, NPY5R, CHRM1, GABRA5, SLC6A4, MT-ND5, NDUFB7, ADH1B, ADRA1A, GSR, MET, TUBB8, THRB, PIK3R2, MMP1, COMT, PTGFR

Column: 41467_2023_43134_MOESM5_ESM.xlsx-MHHNB11-Unnamed_0; 41467_2023_43134_MOESM5_ESM.xlsx-BE2C-Unnamed_0; 41467_2023_43134_MOESM5_ESM.xlsx-AC16-Unnamed_0; 41467_2023_43134_MOESM5_ESM.xlsx-BJ-TERT-Unnamed_0; 41467_2023_43134_MOESM5_ESM.xlsx-CHP212-Unnamed_0; and 13 more
Caption: Supplementary Data 4
Genes (654): DPEP1, EPHB3, KCNJ11, NDUFB2, SCNN1B, PARP2, NDUFAB1, MAPK1, GRM3, NTRK3, KCNQ5, CNR2, CDK20, PIK3R1, PDE3A, EDNRB, PAK4, KCNF1, TOP1, ALOX5, IMPA1, PDE5A, GRIK5, MAOA, PRKCE, KCNS1, DRD5, KCNG1, NDUFB4, CACNA1I, MT-ND4, KCNH8, EDNRA, CA3, HDAC3, ADH1B, F2, GRIN2D, PDE1B, HCN4, KCNB2, WEE1, NDUFV1, MST1R, GABRB2, ATP1A1, PTGS1, REN, PLAT, NDUFA2, BRAF, ADRB2, GUCY1B1, NDUFS2, PDE6B, KCNA4, ODC1, EGFR, SLC29A1, TUBB4A, BRD2, PTGDR, KCNH6, PIK3R2, BHMT2, TUBB8, TRPV3, GRM5, F2R, SCNN1A, MAPK14, CHRNG, EPHB1, INSR, PPAT, CHRNA3, AKT1, KCNA3, NTRK2, PTK2, DOT1L, DRD1, KCNC4, NPY5R, NTRK1, CACNA1B, EPHA6, CYP3A7-CYP3A51P, PIM1, LCK, DIO1, KCNA1, MAPKAPK2, GSK3A, NDUFB11, CHRM5, SCN1A, ITGB3, POLE, LYN, PTGER2, HDAC7, FASN, ERBB3, KIT, LIPF, ADH1C, PARP1, VDR, HDAC10, SLC6A3, CDK16, PTGIR, RET, KCNA5, PIM2, MMP7, NDUFA12, OPRK1, VKORC1, CHRM2, S1PR2, TXNRD1, NDUFB5, PRKCZ, PDE8A, FLT1, GRIK1, ADORA3, NDUFB8, AURKA, SLC22A6, CA2, FLT3, KEAP1, DRD2, KDR, PRKCB, MAP3K11, SRD5A2, HRH1, CRBN, ADRA2C, CDK12, NDUFB6, CA7, KCNG4, PDE9A, ADRA1D, CXCR2, TOP1MT, ADRB3, S1PR3, PDE6G, GPD2, MAOB, SRD5A3, NDUFA11, ADRA2B, EP300, GABRB3, GRIA1, NDUFS4, PLK1, CDK2, IGF1R, COXFA4L2, SLC18A2, PRKCH, MTTP, KCNK9, FFAR1, GLRA1, CNR1, IDH1, DPP4, PIK3CD, CDK10, PDE3B, PSMB5, PDE4C, ACVRL1, CDK13, TEK, CACNA1C, ERBB4, RXRG, PDE10A, CDK3, ABCC9, CHRM4, CACNA1H, YES1, SLC22A12, HTR3C, KCNK18, PIK3CA, CXCR4, PRKCD, KCND2, MMP8, MAPK11, RXRB, MT-ND2, TRPV1, CHRNB2, HTR1D, AVPR2, CFTR, PRKCI, NDUFC2, SLC22A11, CDK11B, CA4, PPARG, KCNH5, ADRA1A, TACR1, MAP3K10, NDUFA1, NDUFAF1, RARG, EPHA1, MMP13, MAPK3, GRIN3B, ALK, NR3C2, AVPR1A, TYMP, TH, RARB, KCNQ4, KCNH3, NR1H3, CHRNA1, NR3C1, NDUFB7, NDUFS6, HMGCR, KCNH1, SCN5A, PDE2A, MTNR1B, ABCC8, BTK, NDUFV2, ADRA1B, PLG, HDAC2, CACNA2D1, HSD3B2, ADORA2A, TYMS, CDK7, NDUFA7, TYR, HDAC8, CA13, PDE1C, SCN4A, SRD5A1, KCNA6, GRIA4, AVPR1B, HCK, CCKBR, PDE6D, ATP4A, ROCK1, AGTR1, ABAT, BHMT, PTGFR, SCN2A, BRD4, S1PR4, CDK17, PRKD1, POLA1, HTR6, HDAC11, HTR2B, HDAC5, PTGER3, TUBB2A, CA6, GRIA2, PDE4A, NDUFA5, ATP1A3, JAK1, GSR, SCN11A, PDE8B, DRD3, GRIN1, NDUFV3, CCR1, MPL, PRKCA, CDK18, CA5B, RPS6KB2, S1PR1, ADRB1, SRC, SLC22A8, RARA, KCND3, GABRA4, SYK, GRIN2A, TOP2B, GRIK2, KCNH2, ACE, BDKRB2, PARP3, KCNH7, MTOR, TUBB6, ALDH2, ITK, CCR5, RRM2, CYP3A7, GSK3B, MT-ND5, IMPDH1, PDGFRA, CA9, SMO, MYC, COXFA4, MME, AKT3, PLK4, GRIK4, CA1, KCNK2, CLCN2, PTGDR2, XDH, DNMT3A, GART, TUBB3, PIM3, KCNC3, PDE1A, OPRD1, NDUFS1, CA12, SCN10A, PDPK1, BCL2L1, PIK3R5, DDR2, NDUFA3, PDE6C, CHRNB4, BRD3, CYP17A1, ABCA1, AURKB, PRKACB, HTR3A, TRPM8, ADORA1, NDUFB1, ALDH5A1, PTK6, HTR3D, SLC5A2, RYR3, KCNJ8, JAK2, NPC1L1, NR1H2, P2RX3, KCNG3, CHRM3, CACNA1D, EPHA10, IKBKB, HTR2A, KCNS2, AKT2, CYP11B1, PPARA, GRIN2C, TPO, CHRNE, MC4R, BLK, NDUFAF4, MGAM, SLC6A4, SCN7A, KCNV1, EPHA7, AMY2A, PRKDC, THRA, CDK5, TUBB4B, PGR, HDAC6, GABRG1, MET, MYCN, NDUFS8, CYP3A4, MAPK9, MAP3K9, TACR3, ACHE, ESR2, GABRA5, SIGMAR1, CHRND, ROCK2, FKBP1A, KCNN4, TLR7, KCNA10, BDKRB1, HTR7, SCNN1G, MAP3K1, F10, CDK19, CXCR1, NDUFB10, HTR3B, CACNA1S, MAPK10, PIK3CB, GRIN2B, NDUFB9, KCNG2, CSNK2A1, CDC7, FGFR2, HRH2, KCNS3, CA14, RPS6KB1, ATP1A4, DRD4, EZH2, CACNA1F, MT-ND3, TTK, MAP3K5, FGFR4, HRH3, RAF1, MAP2K1, AXL, CDK4, PIK3CG, GRIN3A, FRK, CYP11A1, CRHR1, CHRM1, HDAC1, OPRL1, FLT4, ADA, GABRA3, MTNR1A, DHFR, CSF1R, PIK3R3, HTR1A, FGR, CHRNB1, HTR4, HTR1B, AURKC, ANO1, EPHA4, CALCRL, PDE4D, IMPDH2, UGCG, PDGFRB, GRIK3, CYP19A1, GAA, NDUFAF2, GABRA1, MEN1, TACR2, HCRTR2, CASR, AR, ADRA2A, PDE7A, ATM, EPHA8, SV2A, HPD, ESR1, RXRA, MAP3K12, COMT, NDUFS7, KCND1, CYP3A43, PRKD3, CDK14, KAT6A, SLC12A1, MAPKAPK5, SCN9A, HTR3E, HRH4, SRPK1, SGK1, POLD1, NDUFA8, ATR, HDAC9, KCNH4, HCRTR1, NDUFA13, TOP2A, ADORA2B, EPHB4, MCL1, GCGR, KCNQ1, DHODH, GRIA3, GNRHR, CHRFAM7A, PDE6A, GABRB1, NDUFA10, NDUFA6, SLC6A1, DNMT1, PRKACA, MAP2K2, CCR2, KAT2A, TRPA1, CYSLTR1, CDK8, MT-ND6, CHRNA7, KCNB1, EPHA2, KCNC1, EPHA5, OPRM1, KCNV2, MT-ND1, MT-ND4L, ATP1A2, SCN3A, SRMS, KCNC2, KCNQ3, DDC, ABL1, TUBB2B, CPS1, JAK3, NDUFC1, RRM1, FYN, FAAH, KCNMA1, IDH2, CCR9, CDK6, CHEK2, TRPV4, CA5A, KCNK3, PTGER4, TYK2, PDE4B, CDK1, MDM2, TLR9, PTGS2, ARAF, FGFR1, TUBB1, CDK15, CHRNA4, NDUFB3, PNLIP, KCNQ2, S1PR5, GGCX, GABRA2, CACNA1G, HDAC4, P2RX7, PRKCQ, PDE7B, PRKCG, FGFR3, NDUFA9, BCL2, KCNJ2, CHEK1, SLC6A2, HTR1F, ERBB2, EPHB2, CYP3A5, KAT6B, FDPS, PAH, C5AR1, EPHB6, RORC, ADH1A, BCR, P2RY12, THRB, NDUFAF3, MMP1, NDUFS3, SYF2, SLC12A3, PDE6H, NR1H4, GABRG3, MAPK8, CDK9, RYR1, TUBB, EPHA3, PTGER1, HTR2C, GABRG2, KCNA7, KCNK10, GABRA6, GABBR1, GRM2, SCN8A, PPARD, PRKACG, KCNA2, NDUFS5
